Paper: PMC9637666
Gene lists read by software from the paper's tables and supplementary files (Rummagene). Names were converted to human gene symbols, whatever the organism studied; row order is not kept.

Column: CTM2-12-e1101-s001.docx-3-Gene_name
Caption: collected from patients at Shanghai Cancer Center. Sample detailed information were listed in Tables **S1**  Supporting Information  Click here for additional data file
Genes (38): MS4A6A MAF FGL2 LPAR6 MRC1 MS4A4A IGF1 GAS7 LIPA P2RY14 CCL23 SLC4A7 CHN2 CA2 TPST2 EGR2 CCL13 HS3ST1 CLEC10A TGFBI HS3ST2 MSR1 ADK TGFBR2 SLC38A6 ALOX15 TLR5 CERK HRH1 LTA4H CD302 SLCO2B1 CLEC7A P2RY13 HNMT CXCR4 CCL18 HEXB

Column: CTM2-12-e1101-s001.docx-3-Gene_name_1
Caption: collected from patients at Shanghai Cancer Center. Sample detailed information were listed in Tables **S1**  Supporting Information  Click here for additional data file
Genes (54): IL15RA CCL19 SLC31A2 GADD45G AK3 APOL3 APOL6 CCL20 PFKP TNF PLA1A APOL2 IL6 NAMPT CCL5 BIRC3 IL12B HESX1 IRF7 IL7R ATF3 IDO1 PFKFB3 INHBA CCR7 SPHK1 VCAN SLCO5A1 CXCL9 IL15 BCL2A1 XAF1 CXCL11 CXCL10 SLC2A6 SLC7A5 OAS2 IGFBP4 PDGFA APOL1 PSMB9 CHI3L2 TYMP HSD11B1 PSME2 PTX3 EDN1 CCL15 OASL IL2RA FAS TNFSF10 PSMA2 IRF1

Column: CTM2-12-e1101-s001.docx-6-allmarkers_gene
Caption: collected from patients at Shanghai Cancer Center. Sample detailed information were listed in Tables **S1**  Supporting Information  Click here for additional data file
Genes (68): CXCL8 HLA-DPA1 RRM2 EGFR SOD2 HTRA1 HSP90AB1 VEGFA TYMS IL6R CA12 SREBF1 CALU FCER1G TAPBP HLA-DPB1 ACTG1 F3 AREG HLA-DQA1 ACHE CCND1 EPHX1 HLA-DRB1 IGFBP3 GNAS NFIB KDR RHOA HLA-A STAT3 PERP NRP2 HLA-B VKORC1 WNK1 GCLC RXRA CFH TOP2A CAPG G6PD MDM4 ABCC3 ADM PLA2G4A ITGA2 SLC6A3 CAMK1D COL1A1 APOC1 C3 IDO1 PTGS2 HLA-DQB1 UGGT2 SPG7 HLA-E HLA-C GSTP1 DUSP1 ATP5F1E RRM1 RBX1 HSPA1A NRP1 COMT HIF1A
